Paper: PMC7991730
Gene lists read by software from the paper's tables and supplementary files (Rummagene). Names were converted to human gene symbols, whatever the organism studied; row order is not kept.

Column: Table_2.xlsx-Sheet2-AKR1CL1
Caption: of 160 DMGs for subsequent correlation and pathway analysis (Figure 1I, |FC| = 1.06–2.60, **Supplementary Table 2**)  Click here for additional data file
Genes (105): ANO1, ARHGEF25, ASB4, BIN2, C1QTNF3, CDHR3, CHRNB1, CLEC2B, COL1A1, CPEB4, CSF3, CYB561, DDAH1, EFNA1, EMC10, EMC8, EVI2A, EZH2, F10, FAM50B, FLI1, FOXN3, FOXO1, FUT1, GINS2, GMFG, GPAT4, HAMP, HCAR1, HKDC1, HLX, HMGCR, HOXA5, HOXB6, HPX, HSD17B13, ICAM2, INHBC, IQGAP2, IRS1, IYD, KLB, LBP, LDLR, LTA, MADD, MAP7D1, MEIS1, MMP9, MTTP, MYF5, NBR1, NDUFA10, ORM1, OTULINL, PCK1, PEMT, PERP, PGAP3, PKLR, PLA2G12B, PLAT, PTTG1IP, RBP4, RELA, RGL1, RGP1, RGS14, RNF103, RUNX3, S100A2, SARM1, SERPINA11, SERPINB1, SERPIND1, SH2B3, SLC16A13, SLC22A7, SLC25A13, SLC35G6, SNX10, SPN, SYT7, SYTL3, TASOR2, THBS2, TIMP2, TLR4, TM7SF2, TMED3, TMEM106A, TMEM129, TNF, TNFSF8, TUBB1, UBE3C, UCN3, URAD, VAC14, VTN, WDFY2, WDR37, ZDHHC14, ZFP1, ZNF48

Column: fgene-12-632859.nxml--Gene
Caption: group when comparing with the FFC group, including APOA1, HMGCR, INSIG1, PRKAA2, LDLR (Supplementary **Table 3**)  QPCR results on DMGsGenes involved in lipid/cholesterol metabolismHMGCRLDLRMTTPAPOBAPOA4Genes involved in pro-inflammatory responseTNFTLR4Genes involved in fibrosis generationCOL1A1KLBGenes still perturbed after diet reversionMMP9
Genes (12): ACTB, APOA4, APOB, COL1A1, HMGCR, KLB, LDLR, MMP9, MTTP, TBP, TLR4, TNF

Column: fgene-12-632859.nxml--Genes
Genes (10): APOA4, APOB, COL1A1, HMGCR, KLB, LDLR, MMP9, MTTP, TLR4, TNF
